Paper: PMC7385342
Source: Rummagene, which extracts columns of genes from supplementary tables. Genes are given as human symbols even where the study used another organism, and not in the table's order.

Column: CAS-111-2259.nxml--Gene
Caption: previous study, 8 S1P in Huh‐7 cells was found to be positively regulated by ACER**2**  Sphingolipid signaling genes changes after ACER2 downregulationACER2SMPDL3BFAAHGBA3SMPDL3AFAAH2SGMS1SMPD1SGPP2SPHK1
Genes (10): ACER2, FAAH, FAAH2, GBA3, SGMS1, SGPP2, SMPD1, SMPDL3A, SMPDL3B, SPHK1
